Gene lists read by software from the paper's tables and supplementary files (Rummagene). Names were converted to human gene symbols, whatever the organism studied; row order is not kept.

Genes (6): TNF, IL10, IFNA1, IL6, ARG1, MRC1
Column: vdae121_suppl_supplementary_material.docx-0-Target_gene_mouse

Paper: PMC11327618
